Paper: PMC4103158
Source: Rummagene, which extracts columns of genes from supplementary tables. Genes are given as human symbols even where the study used another organism, and not in the table's order.

Column: NIHMS591251-supplement-TableS5.xls-Sheet1-Transcription_Factor
Genes (129): ADNP AFF1 AFF4 AHR ARNT ATF1 ATF2 ATF7 BACH1 BATF3 BRD8 BUD31 CBFB CEBPA CEBPG CENPE CITED1 CREB1 CREBBP CREBZF CTCF CUX1 DMRT1 DRAP1 E2F6 EGR3 ELF1 EP300 ESX1 ETS1 ETV3 FOSL2 FOXO1 FOXO3 FUBP1 GATA4 HCFC1 HCLS1 HDAC1 HDAC2 HIRA HMG20B HMGA1 HMGB2 HNF4A HR IKZF1 IKZF3 IKZF4 IRF4 JUNB KAT7 KDM1A KLF4 KMT2A LEF1 MAFG MAX MECP2 MEF2A MEF2D MGA MITF MLLT10 MSL3 MTA2 MYB MYC MYT1 MYT1L NCOR1 NFIA NFYA NOLC1 NR2C2 NR3C1 PAX5 PAXBP1 PHF5A PITX1 POU2F2 POU6F2 PTTG1 PURA PURB RELA RERE RNF20 RUNX1 SIN3A SKIC2 SLC30A9 SMAD4 SOX10 SP1 SP140 SP4 STAT1 STAT3 STAT5B SUPT6H TADA3 TAF10 TAF4B TAF7 TCF12 TCF3 TCF4 TEF TFDP3 TPR TRIM25 TRIM28 TRIM29 UBN1 VPS72 YBX1 YEATS4 YY1 ZBTB7B ZC3H8 ZEB1 ZEB2 ZFP37 ZIM2 ZNF148 ZNF207 ZNF281 ZRANB2
